Paper: PMC7566486 (part 2 of 2)
Gene lists read by software from the paper's tables and supplementary files (Rummagene). Names were converted to human gene symbols, whatever the organism studied; row order is not kept.

Column: 41598_2020_74276_MOESM3_ESM.xlsx-Sheet1-Unnamed_213; 41598_2020_74276_MOESM3_ESM.xlsx-Sheet1-Unnamed_214
Caption: genes. This resulted in the identification of 101 pan-cancer genomically co-localized gene signatures (Table **S2**)  Supplementary file3
Genes (20): BTBD10, C11orf58, COPB1, CTR9, DENND5A, EIF4G2, FAR1, GTF2H1, HPS5, IPO7, PIK3C2A, PRMT3, RNF141, SBF2, SPTY2D1, SWAP70, TEAD1, UEVLD, USP47, ZNF143

Column: 41598_2020_74276_MOESM3_ESM.xlsx-Sheet1-Unnamed_217; 41598_2020_74276_MOESM3_ESM.xlsx-Sheet1-Unnamed_218
Caption: genes. This resulted in the identification of 101 pan-cancer genomically co-localized gene signatures (Table **S2**)  Supplementary file3
Genes (19): ACP2, ALKBH3, AMBRA1, ARFGAP2, ARHGAP1, ATG13, CSTPP1, DDB2, DGKZ, HARBI1, NDUFS3, NR1H3, PACSIN3, PEX16, PSMC3, PTPMT1, SLC35C1, SLC39A13, ZNF408

Column: 41598_2020_74276_MOESM3_ESM.xlsx-Sheet1-Unnamed_221; 41598_2020_74276_MOESM3_ESM.xlsx-Sheet1-Unnamed_222
Caption: genes. This resulted in the identification of 101 pan-cancer genomically co-localized gene signatures (Table **S2**)  Supplementary file3
Genes (20): ARL2, BAD, BRMS1, CCS, DRAP1, FAU, NDUFS8, NUDT22, OTUB1, RNASEH2C, SAC3D1, SART1, TMEM134, TMEM223, TRPT1, TUT1, UBXN1, UQCC3, ZNHIT2, ZNRD2

Column: 41598_2020_74276_MOESM3_ESM.xlsx-Sheet1-Unnamed_225; 41598_2020_74276_MOESM3_ESM.xlsx-Sheet1-Unnamed_226
Caption: genes. This resulted in the identification of 101 pan-cancer genomically co-localized gene signatures (Table **S2**)  Supplementary file3
Genes (19): AASDHPPT, ALG9, ALKBH8, ATM, CUL5, CWF19L2, DDX10, DIXDC1, DLAT, MSANTD4, NKAPD1, NPAT, POGLUT3, PPP2R1B, RDX, SDHD, SIK2, USP28, ZW10

Column: 41598_2020_74276_MOESM3_ESM.xlsx-Sheet1-Unnamed_229; 41598_2020_74276_MOESM3_ESM.xlsx-Sheet1-Unnamed_230
Caption: genes. This resulted in the identification of 101 pan-cancer genomically co-localized gene signatures (Table **S2**)  Supplementary file3
Genes (14): CD3D, CD3E, CD3G, CXCR5, FXYD2, FXYD6, IL10RA, IL18, JAML, NNMT, OAF, SIDT2, TAGLN, THY1

Column: 41598_2020_74276_MOESM3_ESM.xlsx-Sheet1-Unnamed_233; 41598_2020_74276_MOESM3_ESM.xlsx-Sheet1-Unnamed_234
Caption: genes. This resulted in the identification of 101 pan-cancer genomically co-localized gene signatures (Table **S2**)  Supplementary file3
Genes (18): ALG10, AMN1, BMAL2, CCDC91, DNM1L, ERGIC2, FGD4, FGFR1OP2, INTS13, IPO8, KLHL42, MED21, MRPS35, PPFIBP1, SINHCAF, STK38L, TM7SF3, YARS2

Column: 41598_2020_74276_MOESM3_ESM.xlsx-Sheet1-Unnamed_237
Caption: genes. This resulted in the identification of 101 pan-cancer genomically co-localized gene signatures (Table **S2**)  Supplementary file3
Genes (14): AAAS, ATF7-NPFF, ATP5MC2, BLOC1S1, CD63, COPZ1, KRT18, MYG1, PCBP2, PFDN5, PRR13, SLC61A1, SMUG1, TARBP2

Column: 41598_2020_74276_MOESM3_ESM.xlsx-Sheet1-Unnamed_238
Caption: genes. This resulted in the identification of 101 pan-cancer genomically co-localized gene signatures (Table **S2**)  Supplementary file3
Genes (13): AAAS, ATP5MC2, BLOC1S1, CD63, COPZ1, KRT18, MYG1, PCBP2, PFDN5, PRR13, SLC61A1, SMUG1, TARBP2

Column: 41598_2020_74276_MOESM3_ESM.xlsx-Sheet1-Unnamed_241
Caption: genes. This resulted in the identification of 101 pan-cancer genomically co-localized gene signatures (Table **S2**)  Supplementary file3
Genes (18): ANKRD52, ATP5F1B, BAZ2A, CDK2, CS, DNAJC14, ESYT1, GLS2, IKZF4, MARS1, NEMP1, PRIM1, PTGES3, RAB5B, RNF41, SMARCC2, TIMELESS, ZBTB39

Column: 41598_2020_74276_MOESM3_ESM.xlsx-Sheet1-Unnamed_242
Caption: genes. This resulted in the identification of 101 pan-cancer genomically co-localized gene signatures (Table **S2**)  Supplementary file3
Genes (17): ANKRD52, ATP5F1B, BAZ2A, CDK2, CS, DNAJC14, ESYT1, GLS2, IKZF4, NEMP1, PRIM1, PTGES3, RAB5B, RNF41, SMARCC2, TIMELESS, ZBTB39

Column: 41598_2020_74276_MOESM3_ESM.xlsx-Sheet1-Unnamed_245; 41598_2020_74276_MOESM3_ESM.xlsx-Sheet1-Unnamed_246
Caption: genes. This resulted in the identification of 101 pan-cancer genomically co-localized gene signatures (Table **S2**)  Supplementary file3
Genes (16): BBS10, CCDC59, CEP290, E2F7, GALNT4, KITLG, METTL25, NAP1L1, OSBPL8, PAWR, POC1B, PPP1R12A, RLIG1, TMTC2, TMTC3, ZDHHC17

Column: 41598_2020_74276_MOESM3_ESM.xlsx-Sheet1-Unnamed_249; 41598_2020_74276_MOESM3_ESM.xlsx-Sheet1-Unnamed_250
Caption: genes. This resulted in the identification of 101 pan-cancer genomically co-localized gene signatures (Table **S2**)  Supplementary file3
Genes (18): ANAPC5, ATP6V0A2, BRI3BP, CDK2AP1, CLIP1, DDX55, DENR, DIABLO, EIF2B1, GTF2H3, KNTC1, MPHOSPH9, RNF34, RSRC2, SBNO1, TMED2, ZCCHC8, ZNF664

Column: 41598_2020_74276_MOESM3_ESM.xlsx-Sheet1-Unnamed_253; 41598_2020_74276_MOESM3_ESM.xlsx-Sheet1-Unnamed_254
Caption: genes. This resulted in the identification of 101 pan-cancer genomically co-localized gene signatures (Table **S2**)  Supplementary file3
Genes (19): CDK8, CPAP, IFT88, LNX2, MICU2, MPHOSPH8, MTMR6, NUP58, PARP4, PSPC1, RNF6, SACS, SAP18, SPATA13, USP12, XPO4, ZDHHC20, ZMYM2, ZMYM5

Column: 41598_2020_74276_MOESM3_ESM.xlsx-Sheet1-Unnamed_257; 41598_2020_74276_MOESM3_ESM.xlsx-Sheet1-Unnamed_258
Caption: genes. This resulted in the identification of 101 pan-cancer genomically co-localized gene signatures (Table **S2**)  Supplementary file3
Genes (20): AKAP11, ALG11, COG3, COG6, ELF1, FNDC3A, GPALPP1, INTS6, KBTBD7, KPNA3, NAA16, PDS5B, RB1, SUCLA2, UBL3, UFM1, UTP14C, VPS36, VWA8, ZC3H13

Column: 41598_2020_74276_MOESM3_ESM.xlsx-Sheet1-Unnamed_265; 41598_2020_74276_MOESM3_ESM.xlsx-Sheet1-Unnamed_266
Caption: genes. This resulted in the identification of 101 pan-cancer genomically co-localized gene signatures (Table **S2**)  Supplementary file3
Genes (20): AP4S1, ARHGAP5, BAZ1A, BRMS1L, DTD2, EAPP, G2E3, HEATR5A, HECTD1, MBIP, NUBPL, PRORP, PSMA6, RALGAPA1, SCFD1, SEC23A, SNX6, SRP54, STRN3, TRAPPC6B

Column: 41598_2020_74276_MOESM3_ESM.xlsx-Sheet1-Unnamed_269; 41598_2020_74276_MOESM3_ESM.xlsx-Sheet1-Unnamed_270
Caption: genes. This resulted in the identification of 101 pan-cancer genomically co-localized gene signatures (Table **S2**)  Supplementary file3
Genes (20): ACTR10, AP5M1, ARID4A, CNIH1, EXOC5, GMFB, JKAMP, KIAA0586, KTN1, MAP4K5, MAPK1IP1L, NAA30, PCNX4, PPM1A, PPP2R5E, SOCS4, SOS2, STYX, TMX1, ZBTB1

Column: 41598_2020_74276_MOESM3_ESM.xlsx-Sheet1-Unnamed_273; 41598_2020_74276_MOESM3_ESM.xlsx-Sheet1-Unnamed_274
Caption: genes. This resulted in the identification of 101 pan-cancer genomically co-localized gene signatures (Table **S2**)  Supplementary file3
Genes (20): ATG2B, ATXN3, BTBD7, CCNK, CPSF2, DDX24, DICER1, FOXN3, GOLGA5, NRDE2, PAPOLA, PPP4R3A, PSMC1, RPS6KA5, SEL1L, SETD3, TRIP11, TTC8, UBR7, ZC3H14

Column: 41598_2020_74276_MOESM3_ESM.xlsx-Sheet1-Unnamed_285; 41598_2020_74276_MOESM3_ESM.xlsx-Sheet1-Unnamed_286
Caption: genes. This resulted in the identification of 101 pan-cancer genomically co-localized gene signatures (Table **S2**)  Supplementary file3
Genes (19): BUB1B, CDAN1, CDIN1, EIF2AK4, HAUS2, KNL1, KNSTRN, LRRC57, MAPDA, MGA, NUSAP1, OIP5, RAD51, RPAP1, RTF1, TSLIG3B, TUBGCP4, TYRO3, ZSCAN29

Column: 41598_2020_74276_MOESM3_ESM.xlsx-Sheet1-Unnamed_289; 41598_2020_74276_MOESM3_ESM.xlsx-Sheet1-Unnamed_290
Caption: genes. This resulted in the identification of 101 pan-cancer genomically co-localized gene signatures (Table **S2**)  Supplementary file3
Genes (20): ADAM10, AP4E1, ARPP19, BLOC1S6, CTDSPL2, GOLM2, ICE2, MINDY2, RFX7, RNF111, SECISBP2L, SPG11, TCF12, TMOD3, TP53BP1, TRPM7, USP8, VPS13C, ZNF280D, ZSCAN29

Column: 41598_2020_74276_MOESM3_ESM.xlsx-Sheet1-Unnamed_293; 41598_2020_74276_MOESM3_ESM.xlsx-Sheet1-Unnamed_294
Caption: genes. This resulted in the identification of 101 pan-cancer genomically co-localized gene signatures (Table **S2**)  Supplementary file3
Genes (20): CIAO3, E4F1, ECI1, ELOB, GFER, METTL26, MLST8, MRPL28, MRPS34, NAA60, NDUFB10, NTHL1, NUBP2, PIGQ, RPUSD1, TBL3, TELO2, TSR3, WDR24, ZNF205

Column: 41598_2020_74276_MOESM3_ESM.xlsx-Sheet1-Unnamed_297; 41598_2020_74276_MOESM3_ESM.xlsx-Sheet1-Unnamed_298
Caption: genes. This resulted in the identification of 101 pan-cancer genomically co-localized gene signatures (Table **S2**)  Supplementary file3
Genes (15): C16orf54, CD19, CORO1A, HSD3B7, IL27, ITGAL, LAT, MAPK3, MVP, NUPR1, PPP4C, SEPTIN1, SPN, STX4, TMEM219

Column: 41598_2020_74276_MOESM3_ESM.xlsx-Sheet1-Unnamed_305; 41598_2020_74276_MOESM3_ESM.xlsx-Sheet1-Unnamed_306
Caption: genes. This resulted in the identification of 101 pan-cancer genomically co-localized gene signatures (Table **S2**)  Supplementary file3
Genes (16): CCDC102A, CIAPIN1, COQ9, KATNB1, KIFC3, MT1A, MT1B, MT1E, MT1F, MT1G, MT1H, MT1M, MT1X, MT2A, MT3, USB1

Column: 41598_2020_74276_MOESM3_ESM.xlsx-Sheet1-Unnamed_309; 41598_2020_74276_MOESM3_ESM.xlsx-Sheet1-Unnamed_310
Caption: genes. This resulted in the identification of 101 pan-cancer genomically co-localized gene signatures (Table **S2**)  Supplementary file3
Genes (19): ACD, ATP6V0D1, CENPT, CIAO2B, COG4, DDX19A, DDX19B, DDX28, DUS2, E2F4, ENKD1, FCSK, NUTF2, PRMT7, THAP11, TMEM208, TRADD, VAC14, VPS4A

Column: 41598_2020_74276_MOESM3_ESM.xlsx-Sheet1-Unnamed_313; 41598_2020_74276_MOESM3_ESM.xlsx-Sheet1-Unnamed_314
Caption: genes. This resulted in the identification of 101 pan-cancer genomically co-localized gene signatures (Table **S2**)  Supplementary file3
Genes (19): ACSF3, APRT, CDK10, CHMP1A, COX4I1, CTU2, DEF8, EMC8, KLHDC4, MTHFSD, MVD, RPL13, SPATA2L, SPATA33, SPG7, TCF25, TRAPPC2L, VPS9D1, ZC3H18

Column: 41598_2020_74276_MOESM3_ESM.xlsx-Sheet1-Unnamed_317; 41598_2020_74276_MOESM3_ESM.xlsx-Sheet1-Unnamed_318
Caption: genes. This resulted in the identification of 101 pan-cancer genomically co-localized gene signatures (Table **S2**)  Supplementary file3
Genes (20): BORCS6, CNTROB, CTDNEP1, EIF5A, ELAC2, ELP5, MED11, MPDU1, NAA38, PELP1, PHF23, PSMB6, RANGRF, RNF167, SENP3, SLC25A11, SPAG7, TMEM256, TRAPPC1, WRAP53

Column: 41598_2020_74276_MOESM3_ESM.xlsx-Sheet1-Unnamed_325; 41598_2020_74276_MOESM3_ESM.xlsx-Sheet1-Unnamed_326
Caption: genes. This resulted in the identification of 101 pan-cancer genomically co-localized gene signatures (Table **S2**)  Supplementary file3
Genes (12): COPZ2, HOXB1, HOXB13, HOXB2, HOXB3, HOXB4, HOXB5, HOXB6, HOXB7, HOXB8, HOXB9, SKAP1

Column: 41598_2020_74276_MOESM3_ESM.xlsx-Sheet1-Unnamed_329; 41598_2020_74276_MOESM3_ESM.xlsx-Sheet1-Unnamed_330
Caption: genes. This resulted in the identification of 101 pan-cancer genomically co-localized gene signatures (Table **S2**)  Supplementary file3
Genes (19): APPBP2, BPTF, CCDC47, CLTC, DCAF7, DDX42, DDX5, DHX40, GNA13, HEATR6, HELZ, INTS2, MED13, PRKAR1A, RPS6KB1, SMG8, TRIM37, USP32, VEZF1

Column: 41598_2020_74276_MOESM3_ESM.xlsx-Sheet1-Unnamed_333; 41598_2020_74276_MOESM3_ESM.xlsx-Sheet1-Unnamed_334
Caption: genes. This resulted in the identification of 101 pan-cancer genomically co-localized gene signatures (Table **S2**)  Supplementary file3
Genes (19): ANAPC11, ASPSCR1, CCDC137, CENPX, CEP131, CHMP6, DCXR, DUS1L, FAAP100, GPS1, LRRC45, MCRIP1, MRPL12, NARF, NDUFAF8, OXLD1, PCYT2, RFNG, SIRT7

Column: 41598_2020_74276_MOESM3_ESM.xlsx-Sheet1-Unnamed_341; 41598_2020_74276_MOESM3_ESM.xlsx-Sheet1-Unnamed_342
Caption: genes. This resulted in the identification of 101 pan-cancer genomically co-localized gene signatures (Table **S2**)  Supplementary file3
Genes (20): ALKBH7, ATP5F1D, CCDC124, CLPP, ELOF1, FAM174C, GADD45GIP1, HDGFL2, LSM7, MAP2K2, MBD3, MICOS13, NDUFA11, NDUFA13, PGLS, PIN1, RFXANK, SIRT6, TIMM13, YJU2

Column: 41598_2020_74276_MOESM3_ESM.xlsx-Sheet1-Unnamed_345; 41598_2020_74276_MOESM3_ESM.xlsx-Sheet1-Unnamed_346
Caption: genes. This resulted in the identification of 101 pan-cancer genomically co-localized gene signatures (Table **S2**)  Supplementary file3
Genes (20): C19orf47, COX6B1, EIF3K, EXOSC5, FBL, MRPS12, NFKBIB, PAK4, POLR2I, RBM42, RPS16, SARS2, SDHAF1, SNRPA, TBCB, TIMM50, TOMM40, TSLIG3C, YIF1B, ZNF574

Column: 41598_2020_74276_MOESM3_ESM.xlsx-Sheet1-Unnamed_349; 41598_2020_74276_MOESM3_ESM.xlsx-Sheet1-Unnamed_350
Caption: genes. This resulted in the identification of 101 pan-cancer genomically co-localized gene signatures (Table **S2**)  Supplementary file3
Genes (20): ZFP14, ZFP30, ZNF260, ZNF345, ZNF383, ZNF420, ZNF461, ZNF527, ZNF529, ZNF566, ZNF567, ZNF568, ZNF569, ZNF570, ZNF571, ZNF585A, ZNF585B, ZNF607, ZNF790, ZNF829

Column: 41598_2020_74276_MOESM3_ESM.xlsx-Sheet1-Unnamed_353; 41598_2020_74276_MOESM3_ESM.xlsx-Sheet1-Unnamed_354
Caption: genes. This resulted in the identification of 101 pan-cancer genomically co-localized gene signatures (Table **S2**)  Supplementary file3
Genes (20): AKT1S1, ALDH16A1, BCL2L12, BICRA, DHX34, GRWD1, INAFM1, IRF3, JOSD2, MED25, NOSIP, NR1H2, PIH1D1, PNKP, PRMT1, PTOV1, RPL18, RUVBL2, SCAF1, TBC1D17

Column: 41598_2020_74276_MOESM3_ESM.xlsx-Sheet1-Unnamed_357
Caption: genes. This resulted in the identification of 101 pan-cancer genomically co-localized gene signatures (Table **S2**)  Supplementary file3
Genes (13): CD33, FPR1, FPR2, FPR3, NKG7, SIGLEC10, SIGLEC11, SIGLEC12, SIGLEC14, SIGLEC7, SIGLEC8, SIGLEC9, SPIB

Column: 41598_2020_74276_MOESM3_ESM.xlsx-Sheet1-Unnamed_358
Caption: genes. This resulted in the identification of 101 pan-cancer genomically co-localized gene signatures (Table **S2**)  Supplementary file3
Genes (14): CD33, FPR1, FPR2, FPR3, NKG7, SIGLEC10, SIGLEC11, SIGLEC12, SIGLEC14, SIGLEC5, SIGLEC7, SIGLEC8, SIGLEC9, SPIB

Column: 41598_2020_74276_MOESM3_ESM.xlsx-Sheet1-Unnamed_361; 41598_2020_74276_MOESM3_ESM.xlsx-Sheet1-Unnamed_362
Caption: genes. This resulted in the identification of 101 pan-cancer genomically co-localized gene signatures (Table **S2**)  Supplementary file3
Genes (20): CCDC106, CHMP2A, EPN1, FIZ1, HSPBP1, ISOC2, KMT5C, RPL28, UBE2M, ZBTB45, ZNF444, ZNF446, ZNF524, ZNF579, ZNF580, ZNF581, ZNF628, ZNF784, ZNF787, ZNF865

Column: 41598_2020_74276_MOESM3_ESM.xlsx-Sheet1-Unnamed_365; 41598_2020_74276_MOESM3_ESM.xlsx-Sheet1-Unnamed_366
Caption: genes. This resulted in the identification of 101 pan-cancer genomically co-localized gene signatures (Table **S2**)  Supplementary file3
Genes (20): ZNF134, ZNF17, ZNF211, ZNF256, ZNF304, ZNF416, ZNF417, ZNF419, ZNF530, ZNF543, ZNF548, ZNF549, ZNF550, ZNF551, ZNF587, ZNF606, ZNF772, ZNF773, ZNF776, ZNF8

Column: 41598_2020_74276_MOESM3_ESM.xlsx-Sheet1-Unnamed_369; 41598_2020_74276_MOESM3_ESM.xlsx-Sheet1-Unnamed_370
Caption: genes. This resulted in the identification of 101 pan-cancer genomically co-localized gene signatures (Table **S2**)  Supplementary file3
Genes (20): ADISSP, AP5S1, C20orf96, CENPB, DDRGK1, FAM110A, IDH3B, ITPA, MRPS26, NOP56, NSFL1C, PCED1A, PSMF1, RBCK1, SNRPB, SOX12, UBOX5, VPS16, ZCCHC3, ZNF343

Column: 41598_2020_74276_MOESM3_ESM.xlsx-Sheet1-Unnamed_373; 41598_2020_74276_MOESM3_ESM.xlsx-Sheet1-Unnamed_374
Caption: genes. This resulted in the identification of 101 pan-cancer genomically co-localized gene signatures (Table **S2**)  Supplementary file3
Genes (19): AAR2, ACTR5, CDK5RAP1, COMMD7, CTNNBL1, DYNLRB1, EDEM2, EIF6, ERGIC3, GSS, MANBAL, NECAB3, NFS1, PDRG1, PIGU, RAB5IF, RALY, ROMO1, SCAND1

Column: 41598_2020_74276_MOESM3_ESM.xlsx-Sheet1-Unnamed_377
Caption: genes. This resulted in the identification of 101 pan-cancer genomically co-localized gene signatures (Table **S2**)  Supplementary file3
Genes (18): ADRM1, ARFGAP1, ARFRP1, GMEB2, LIME1, MRGBP, MTG2, OGFR, OSBPL2, PPDPF, PRPF6, SLC2A4RG, TCEA2, TPD52L2, UCKL1, YTHDF1, ZGPAT, ZNF512B

Column: 41598_2020_74276_MOESM3_ESM.xlsx-Sheet1-Unnamed_378
Caption: genes. This resulted in the identification of 101 pan-cancer genomically co-localized gene signatures (Table **S2**)  Supplementary file3
Genes (19): ADRM1, ARFGAP1, ARFRP1, GMEB2, LIME1, MRGBP, MTG2, NPEPL1, OGFR, OSBPL2, PPDPF, PRPF6, SLC2A4RG, TCEA2, TPD52L2, UCKL1, YTHDF1, ZGPAT, ZNF512B

Column: 41598_2020_74276_MOESM3_ESM.xlsx-Sheet1-Unnamed_381; 41598_2020_74276_MOESM3_ESM.xlsx-Sheet1-Unnamed_382
Caption: genes. This resulted in the identification of 101 pan-cancer genomically co-localized gene signatures (Table **S2**)  Supplementary file3
Genes (14): BRWD1, DOP1B, DYRK1A, GART, HLCS, HMGN1, IFNAR1, ITSN1, MORC3, SLC5A3, SON, TMEM50B, TTC3, VPS26C

Column: 41598_2020_74276_MOESM3_ESM.xlsx-Sheet1-Unnamed_385; 41598_2020_74276_MOESM3_ESM.xlsx-Sheet1-Unnamed_386
Caption: genes. This resulted in the identification of 101 pan-cancer genomically co-localized gene signatures (Table **S2**)  Supplementary file3
Genes (19): C22orf39, COMT, DGCR6L, ESS2, HIRA, KLHL22, LZTR1, MED15, MRPL40, RANBP1, SDF2L1, SLC25A1, THAP7, TRMT2A, TXNRD2, UBE2L3, UFD1, YDJC, ZNF74

Column: 41598_2020_74276_MOESM3_ESM.xlsx-Sheet1-Unnamed_393; 41598_2020_74276_MOESM3_ESM.xlsx-Sheet1-Unnamed_394
Caption: genes. This resulted in the identification of 101 pan-cancer genomically co-localized gene signatures (Table **S2**)  Supplementary file3
Genes (18): AP1B1, ASCC2, CCDC157, CHEK2, GAS2L1, HSCB, MTFP1, NF2, NIPSNAP1, PES1, RHBDD3, RNF185, RNF215, SLC35E4, TBC1D10A, THOC5, UQCR10, ZMAT5

Column: 41598_2020_74276_MOESM3_ESM.xlsx-Sheet1-Unnamed_397; 41598_2020_74276_MOESM3_ESM.xlsx-Sheet1-Unnamed_398
Caption: genes. This resulted in the identification of 101 pan-cancer genomically co-localized gene signatures (Table **S2**)  Supplementary file3
Genes (19): APOBEC3C, APOBEC3D, APOBEC3F, APOL1, APOL2, APOL3, APOL4, APOL6, CSF2RB, CYTH4, HMOX1, IL2RB, LGALS1, LGALS2, MFNG, NCF4, RAC2, SH3BP1, SSTR3

Column: 41598_2020_74276_MOESM3_ESM.xlsx-Sheet1-Unnamed_401
Caption: genes. This resulted in the identification of 101 pan-cancer genomically co-localized gene signatures (Table **S2**)  Supplementary file3
Genes (16): ARSA, CDPF1, CHKB, CIMAP1B, CRELD2, DENND6B, HDAC10, LMF2, NCAPH2, PPP6R2, PRR5, SELENOO, TBC1D22A, TRABD, TRMU, TUBGCP6

Column: 41598_2020_74276_MOESM3_ESM.xlsx-Sheet1-Unnamed_402
Caption: genes. This resulted in the identification of 101 pan-cancer genomically co-localized gene signatures (Table **S2**)  Supplementary file3
Genes (17): ARSA, CDPF1, CHKB, CIMAP1B, CRELD2, DENND6B, HDAC10, LMF2, NCAPH2, PPP6R2, PRR5, SCO2, SELENOO, TBC1D22A, TRABD, TRMU, TUBGCP6

Column: 41598_2020_74276_MOESM4_ESM.xlsx-Sheet1-Table_S3_Expression-CNV_association_of_each_genomically_co-localized_signature
Caption: multiple cancer types. 76 signatures had high expression/CNA level association (P < 0.05, Table **S3**)  Supplementary file4
Genes (91): AFF4, APPL1, APRT, ARMC1, ARPP19, ASH2L, BRAT1, BUB1B, C5orf22, CASP8AP2, CCAR2, CD3E, CD53, CLTC, COG6, CORO1A, CUL5, DENR, DNAJB14, DNAJC14, DPM2, EEFSEC, ERI3, EXOC5, FLAD1, G2E3, GADD45GIP1, GBP1, GIMAP4, GPS1, H3C10, HLA-B, HLA-DPB1, HOXB6, HRAS, HSPBP1, IPO7, KRIT1, LATS1, MEA1, MED21, MIIP, MORC3, MRPL43, MT1E, MTG2, MYG1, NOSIP, NUBP2, NUP58, PAK2, PDCD6IP, PEX16, PIK3CA, PIKFYVE, POLK, POLR2I, POLR2J, PPP1R12A, PRPF40A, PSMB6, RAB3GAP2, RAC2, RNF11, ROMO1, SELENOO, SHARPIN, SIGLEC9, SLAMF8, SNRPB, SPRR2D, STOML2, TEX264, THAP7, TMEM208, TRAT1, TRIP11, TRUB1, UBE2J2, UBE2K, UBQLN1, USO1, USP33, UTP23, VPS26A, VPS72, YME1L1, ZMAT5, ZNF134, ZNF420, ZNRD2

Column: 41598_2020_74276_MOESM4_ESM.xlsx-Sheet1-Unnamed_1; 41598_2020_74276_MOESM5_ESM.xlsx-Amp-Table_S4_Amplification_and_deletion_frequency_of_genomically_co-localized_signatures; 41598_2020_74276_MOESM5_ESM.xlsx-Del-Unnamed_0
Caption: multiple cancer types. 76 signatures had high expression/CNA level association (P < 0.05, Table **S3**)  Supplementary file4
Genes (92): AFF4, APPL1, APRT, ARMC1, ARPP19, ASH2L, BRAT1, BUB1B, C5orf22, CASP8AP2, CCAR2, CD3E, CD53, CLTC, COG6, CORO1A, CUL5, DENR, DNAJB14, DNAJC14, DPM2, EEFSEC, ERI3, EXOC5, FLAD1, G2E3, GADD45GIP1, GBP1, GIMAP4, GPS1, H3C10, HLA-B, HLA-DPB1, HOXB6, HRAS, HSPBP1, IPO7, KRIT1, LATS1, MEA1, MED21, MIIP, MORC3, MRPL43, MT1E, MTG2, MYG1, NCOR2, NOSIP, NUBP2, NUP58, PAK2, PDCD6IP, PEX16, PIK3CA, PIKFYVE, POLK, POLR2I, POLR2J, PPP1R12A, PRPF40A, PSMB6, RAB3GAP2, RAC2, RNF11, ROMO1, SELENOO, SHARPIN, SIGLEC9, SLAMF8, SNRPB, SPRR2D, STOML2, TEX264, THAP7, TMEM208, TRAT1, TRIP11, TRUB1, UBE2J2, UBE2K, UBQLN1, USO1, USP33, UTP23, VPS26A, VPS72, YME1L1, ZMAT5, ZNF134, ZNF420, ZNRD2

Column: 41598_2020_74276_MOESM7_ESM.xlsx-Ref_18-Unnamed_5
Caption: “peak CNAs”, as well as those CNVs containing less than five co-expressed genes (Table **S6**)  Supplementary file7
Genes (76): AZIN1, BCL2L1, CABLES1, CCND1, CCNE1, CCSER1, CDH13, CDKN2A, CHL1, CNP, CNTNAP2, COLEC12, CRKL, CSMD1, DCC, DLG2, EGFR, ELK3, ETV6, FBRSL1, FBXO25, FGFR1, FHIT, FOXC1, FOXD4, GLA, GPC5, GPC6, HMGA2, IGF1R, IRS2, JUN, KDR, KRAS, LATS2, LRP1B, LSAMP, MACROD2, MAP2K4, MAPK7, MET, MYB, MYC, MYCL, MYCN, MYOC, MYT1L, NAALADL2, NEGR1, NF1, NTM, PARD3B, PARD6G, PAX5, PLAT, PLK2, PRKG1, PRKN, PTP4A1, PTPRD, PTPRN2, RBFOX1, REG4, SDK1, SFTPA1, SOX12, TCIM, TERT, TP53, TUBB8, WSB1, WT1, WWOX, ZBTB10, ZNF217, ZNF750

Column: 41598_2020_74276_MOESM7_ESM.xlsx-Ref_19-A_Amplification
Caption: “peak CNAs”, as well as those CNVs containing less than five co-expressed genes (Table **S6**)  Supplementary file7
Genes (82): AGBL4, AKT1, ANKS1B, ARID1A, BCL2L1, BDH1, BPTF, BRCA1, BRD4, CBX8, CCND1, CCNE1, CCSER1, CDK4, CDK6, CDKN1B, CDKN2A, CNTN4, COX18, CSMD1, DMD, E2F3, EGFR, EHF, ERBB2, FAT1, FGFR3, FHIT, FOXK2, G6PD, IGF1R, IKZF2, IMMP2L, INTS4, KAT6A, KAT6B, KDM2A, KDM5A, KMT2C, KRAS, LRP1B, MACROD2, MCL1, MDM2, MDM4, MPHOSPH8, MYC, MYCL, NEDD9, NEGR1, NF1, NFE2L2, NKX2-1, NSD1, NSD3, PAF1, PARP10, PAX8, PDE4D, PDGFRA, PHF12, PHF3, PPP2R2A, PRKG1, PRKN, PTEN, PTPRD, PTTG1IP, RAD51B, RB1, RBFOX1, SMAD4, SMYD3, SOX17, SOX2, STK11, TERT, TUBD1, WWOX, ZMYND11, ZNF132, ZNF217

Column: 41598_2020_74276_MOESM7_ESM.xlsx-Ref_19-Unnamed_6
Caption: “peak CNAs”, as well as those CNVs containing less than five co-expressed genes (Table **S6**)  Supplementary file7
Genes (64): AGBL4, AKT1, BRCA1, CCND1, CCNE1, CCSER1, CDKN1B, CDKN2A, CNTN4, COX18, CSMD1, EGFR, EHF, ERBB4, FBRSL1, FGFR3, FHIT, FOXK2, GLA, IGF1R, IMMP2L, INTS4, IRS2, KMT2C, KRAS, LATS2, LRP1B, MACROD2, MRPS28, MYC, MYCL, MYCN, NEDD9, NEGR1, NF1, NFE2L2, NOTCH3, NTM, PARD6G, PAX8, PDE4D, PDGFRA, PHF3, PRKG1, PRKN, PTPRD, PTPRN2, PTTG1IP, RAD51B, RBFOX1, ROBO1, SFTPA1, SHOC2, SMAD4, SMYD3, SNX31, SOX17, SOX2, TENM3, TERT, TRPS1, WWOX, ZMYND11, ZNF217
